Paper: PMC5950024
Gene lists read by software from the paper's tables and supplementary files (Rummagene). Names were converted to human gene symbols, whatever the organism studied; row order is not kept.

Column: ol-15-06-8245.nxml--Gene_symbol
Caption: was obtained. Nodes with a connectivity degree of >20 were determined as hub genes (**Table III**)  Hub genes and their corresponding degreeJUNPIK3R1FOSAGTMYCSTAT3LPAR1IL8HSP90AA1CXCL12NFKB1RPS27AGNAI1PPBPCXCR4HIF1ANPYS1PR1CCL5SSTIL6EDN1EGR1STAT1IRF1CCR7CXCL2SSTR2CCL19RGS1RGS4CXCL9CXCL1ADRA2AHTR1BHTR1DCXCL3C5AR1MTNR1BAPLNRP2RY14HCAR3ICAM1CDKN1ACCND1PTENNOS3ACTN1IRF7KALRNIRF9HLA-AYWHAESIRT1CDH1GNAQISG15
Genes (57): ISG15, SST, MYC, MTNR1B, HCAR3, HLA-A, PIK3R1, CCL5, CXCL9, ACTN1, CXCL8, STAT1, RGS4, LPAR1, RGS1, HTR1B, CCL19, CDH1, STAT3, HIF1A, PTEN, CXCL3, JUN, ICAM1, NFKB1, SSTR2, HTR1D, APLNR, YWHAE, CDKN1A, NPY, CXCR4, EGR1, HSP90AA1, IRF9, NOS3, CCR7, P2RY14, S1PR1, C5AR1, CXCL1, CXCL2, GNAQ, FOS, CXCL12, KALRN, GNAI1, RPS27A, IRF1, EDN1, IRF7, SIRT1, IL6, ADRA2A, CCND1, AGT, PPBP
